Paper: PMC4528310
Gene lists read by software from the paper's tables and supplementary files (Rummagene). Names were converted to human gene symbols, whatever the organism studied; row order is not kept.

Column: 13073_2015_210_MOESM1_ESM.xlsx-Table_S3-Unnamed_12
Genes (1004): ULK3, SACS, AGAP2, LCTL, MST1R, YME1L1, NCAM2, SLITRK2, PTX4, C6orf163, PDX1, NEFM, MRTO4, LILRA2, DNAJC5B, CD247, C1QL4, SP100, TGFBR2, GPRIN3, MAFA, TMEM74, DNAJC6, C19orf25, HDGFL1, MFRP, LIG4, MBD5, NEB, ASPM, RYR2, GRIA2, ADAM22, SH2B1, GRID2, KLHDC2, DZIP1, ZKSCAN1, KCNG2, KIF1A, DLC1, ZNF90, TNC, NCAPG, ZCCHC12, ATG16L2, TNNI2, CRYBB1, WNT9B, TAF1A, HELLS, SLC4A1, NPHS1, XKRX, PHYH, VPS50, SMPDL3B, ADRB1, LINGO1, AKAP1, ZZZ3, SELE, SPACA5B, TSNAX, CDH10, NAA35, NACAD, BHMT, P4HTM, ANKRD13B, NES, GUCY1A1, CENPE, CCNB1IP1, DCHS2, FOXP1, LIFR, LCA5L, SPATA16, STAP2, ADAMTS14, MEF2C, FANK1, TUT4, ANKRD27, SYNE1, SYK, EHD3, DNAH10, HTR5A, F13A1, EYA4, ARAP1, F2R, WDR54, ARHGAP26, ATP8B4, NXPE2, SHROOM2, MROH5, CACFD1, ZNF197, CHST11, VPS13D, CYRIA, CYP27B1, RUSC1, ZDHHC19, TMEM154, KIAA1217, KMT2E, RNPC3, PRDM5, RXFP3, DOCK7, COL6A3, DST, CAMTA1, RIPK2, GRM7, KBTBD8, LPA, ADGRF5, NRXN1, SIPA1L2, S100A7, KIAA1755, SYN3, CAMK1G, TBC1D9B, FAM9A, LPIN3, GRIA3, CASK, CCDC63, ALPP, POLRMT, KRTAP13-2, ATM, CROCC, PLEKHG1, DAGLA, CASS4, CLEC4D, RHBDF1, RPA4, TGIF2LX, GON4L, TOX4, OR5W2, ABTB3, ZMYM4, ETNPPL, NFKBIE, SH3TC1, USH1C, RHBG, ZNF280C, TRAFD1, ZNF132, VCAN, RAB8A, HTR7, POLQ, SPTA1, GLIS1, LATS2, ADORA2A, PLEC, WIPF2, GLG1, DPH7, LARGE1, SCG2, ARMC5, MC4R, NEUROD2, B4GALNT3, CILP, PRDX4, PCDH12, CNGA2, NEU1, AJAP1, CHGB, ADGRD1, CYP4F11, RALGPS1, FGGY, ITGB4, AGAP4, PCDHGA3, AGTR2, MMP8, NCOR2, MORC2, MORN5, LEMD3, ATG2A, HYDIN, DDX41, RYR1, ZSCAN25, MYEOV, LRRC49, GXYLT2, STX8, MAP7D2, SULT4A1, ZNF843, INTS5, PRAMEF8, MDN1, PTPRN2, RBKS, DAPK3, MRAP2, CD163L1, GSPT2, OR5H6, DNAH17, FLRT2, KDM1A, SCNN1G, FKBP6, HHIP, PLG, IGSF1, IGFBP7, CDKL5, UBTD1, HELQ, BBS7, FNIP1, TIAM1, SLC3A1, OR52N2, FAM81A, NLRP3, RRAS2, PCDH10, PREX1, CES5A, PNCK, MAP3K13, ZNF423, SEC31B, FANCM, GRID1, GCN1, EPHB2, IRX4, PANK4, PASK, LINGO3, SMOX, ZNF736, SPG11, LEKR1, PARM1, EIF3I, PAN2, ABCA13, KIF21B, KREMEN2, TNN, TARM1, JPH3, OR2A25, PDZRN4, LZTFL1, WDR91, FBXL14, ROBO4, SPOCK1, PAQR9, MCM10, TNXB, CNNM2, MADD, CFC1, PRMT2IP, ARID1A, FHOD3, PDGFB, FCN2, CDH6, ATP2A1, TASL, NELL1, GRIK3, PHLDB2, IKZF1, PPFIA2, TOMM6, AOC3, DNAJC13, USP48, GDF2, PRSS48, TFB2M, MAST1, EIF3B, SPART, PNMA2, KRT9, TAF1, MMP17, DET1, NME9, UBR5, TMEM67, SIK2, FAM228A, FILIP1, ALPI, RAB4B, DNAJC21, KLHL1, TMEM168, LRGUK, TGM6, ANKRD34B, HIF3A, BTK, FAT3, LRP3, LOXHD1, SRRM2, ZNF554, SPACA4, PGK2, PPIL2, TOGARAM2, FATE1, C7orf33, SOX15, NECTIN2, TRAPPC9, KIFC1, DAAM2, EXOC3L1, ZNF716, TMEM63C, MYRF, ZNF91, TMCO1, RREB1, SV2A, ETV7, SLC26A8, CTNND1, CADPS, VPREB1, POU3F2, BRAP, WNK1, HMCN1, MPPED1, MICU3, HEPH, ICE1, OR5F1, CLDN23, ANKHD1, GNAS, IRS4, FAM47C, GABRG1, SH2D7, CDH4, TMPRSS7, CD1D, CD8A, MC2R, GAB3, PSG8, DYNC1LI1, ZNF717, SLC39A4, ARHGAP35, ACSF2, RIF1, CDC23, CP, DIAPH2, UBN2, C1orf159, CD1A, RALYL, OR10AG1, GPR26, FAT4, RELA, STRA8, SLC9A5, COL12A1, AXDND1, POFUT3, PDCD2L, KCNQ3, CNTN5, PRDM9, FAM20A, SLC1A1, NOP16, GJA9, GLI3, MYNN, BACH2, SLC22A12, SLIT3, HNRNPL, CIMIP2A, CLCN5, FLYWCH1, MYH2, PNMA3, KRAS, MYLK, TBX15, LCE1A, PTPRS, ATP8B2, EIF3F, PCDHB4, GRIA1, JTB, ZNF497, SPHKAP, PRIMPOL, ZNF521, GLT6D1, MATK, ZPLD1, STARD9, ERBB4, SALL3, RARRES2, PDYN, RHD, PTPRC, CREB3L4, HPF1, SNTA1, GCC1, ASXL1, GTF3C5, GTF2IRD1, CLRN2, ANKS1A, PPP1R3A, CPLANE1, ZNF675, PHLDB1, CFAP119, THAP12, PRKACA, CGNL1, MTUS2, USP30, OR1J1, YY1AP1, C12orf56, SLC22A2, SLC12A4, AFF2, OR8B8, HDX, FBXO46, MYH1, FMNL3, SLC2A3, HDC, SCN10A, ECH1, TTC14, KLHL40, FLNC, PREX2, ZNF541, THEMIS, ZNF618, PUS7, MAP3K21, HDLBP, GOLGA1, SOS2, PIEZO2, SHLD1, DSCAM, ALDH3B1, ZNF805, MAGI2, DOK3, GLIS2, ZNF605, MAP3K12, MYH8, GGT5, ABCA6, FNDC1, NAV1, CLSTN2, KCNT2, IDI2, ZNF133, NKX2-6, WHRN, CIC, RIMS1, RMDN3, SGCD, U2AF1, ASTN1, DGLUCY, CCR8, SORL1, GPR17, THEMIS2, KCTD8, LYZL1, LIMS2, FLNB, XKR4, TSHZ3, RPP30, DMBT1, MAGEA10, PCDHA3, DHX35, POU4F1, LRRK2, BBX, SEC16A, MLXIPL, BEND2, COPB2, KMT2A, ABCA3, OR1N1, OR6Y1, SLC1A6, CDKN2A, KLLN, SOX10, H2BC3, SHE, ITGAM, YARS1, GC, DYSF, BPTF, ZIM2, NCAM1, TRMT11, ITGA9, SLC25A41, CTNNA1, MITF, CBR3, NOC3L, COL6A1, RBBP7, AK9, DBX2, HTR3A, TRAPPC8, HUWE1, SDK1, BPIFB6, RO60, DOCK5, DPYSL2, CDO1, MUC16, DEPTOR, TERT, DNAH3, KLHL6, ESPN, CPO, DMBX1, PCNX1, NEXMIF, ROR2, CMYA5, SLC6A5, PRRC2A, TBC1D10C, KCNE5, SLCO1A2, TMEM178A, OR7D4, ST8SIA2, NOL7, CLRN3, GET3, CFAP43, PIK3AP1, SIN3A, N4BP2L2, CAMKV, TRIP13, CLCN1, INF2, ATP2B3, TSPAN18, PCDHB13, ZER1, STRADB, NPY4R, ANGPTL3, PKD2, DNAH7, CUL1, ADD2, IRX6, KLF5, PTPRD, TSHZ2, RAB40A, DCDC1, AICDA, TMEM255B, SRRM3, PARP16, NFASC, ADCY1, FOXQ1, OR6C74, SERPINA6, OR8S1, TKTL2, SHPRH, ODAD1, FABP9, SUMO3, SLC2A14, PITPNM3, CFAP77, ATRNL1, SYT14, RADIL, NEU2, SLC9A2, GPATCH2, SPATA31A5, OR9K2, GRIP1, EDNRB, TCERG1L, NUTM2F, ZNF43, SYCP2L, MYO18B, ARHGEF18, SSH2, ANK2, SHKBP1, RNF207, CNTN6, SLC10A2, SF3B3, FBXW5, HCFC1, EFEMP1, TRIM48, HSPB8, CFHR1, ESRRG, FOXI2, RPS6KA5, CACNA1S, CSMD3, PCDHB6, FRG1, SVEP1, ZNF205, ATRN, FZD4, COG4, FLNA, CSHL1, POU5F1, PHLDB3, ZAR1L, CLEC14A, MYH14, DZIP1L, PLEKHH1, DPPA5, RRP12, NOA1, RNF180, FASTKD3, PLEKHG2, PCDHGA12, MAP2K5, NR4A1, FLG, DCLK1, FCHO1, PLCE1, SNED1, CELSR2, OSBPL6, ADGRL3, OR2T6, ARID2, DOP1A, SEH1L, KCTD7, RNF150, TTN, AKAP11, PCDHB2, EGR3, DCHS1, ADAMTS12, OBSCN, GATA3, ITFG1, ANKRD30B, SLC1A3, UNC5D, OGT, MUC21, CHIT1, IRGC, FAM8A1, SPACA5, FLG2, RABGEF1, TENT4B, SHF, ATXN3, ADAM28, PDHA2, ZNF816, SPIN4, ACADL, MAPK8, SMCP, TOP2B, ZNF510, MAP3K19, ITIH5, KCNJ15, NOM1, SPEN, TP53, ANKRD20A1, TSC2, POGLUT2, CDH18, EDRF1, TEKT4, CSMD2, RNF43, TMEM163, RYR3, GPRIN2, DNAH9, MYO7B, TLN2, HR, PCDHA4, LONRF3, TMPRSS9, ENOX2, MDH1B, TET1, OR2G3, AHR, ZNF596, RPAIN, FZD10, ZNF385D, TNRC18, PLXNA1, TSC22D1, XCR1, COL26A1, ADA, DENND4B, GRIK2, LRFN3, PCDHB5, TNRC6B, CLEC2B, MICAL3, PRKDC, SYTL4, POR, PID1, PLXDC1, TENM3, SPPL2C, CDKL4, OR52N4, TECTA, ARL16, IFT172, PCDHB8, ADAMDEC1, GPLD1, TMX3, DPY19L2, WRAP73, BIRC6, CERS5, INTS6L, POTEF, PTCRA, TAF15, C4BPA, ANKRD2, TMEM198, MYO15A, CXADR, CD300LB, ZNF776, CDH2, EVI2B, ARHGAP42, CRYM, INSRR, TTF1, NOTCH3, TEX15, CUBN, SPTB, CCKBR, UNC13C, PLA2G3, PARD6B, PDLIM5, ANO5, ANK1, SPATA31A7, PLXNA3, KCND2, NR0B1, RPGR, CHD3, CEP170B, OR4C3, DOK7, LTBP3, CAPN15, CFAP46, SYT3, HMGXB4, SLC38A1, NRF1, SLC35A5, PCDH18, TRPM6, TGIF1, HCN1, RP1L1, FREM2, ERICH5, ATP4A, ACKR3, SLC25A25, PLPPR4, GPRASP1, HTR1E, MTTP, SLC30A6, AKAP8, OTUD7A, PRRT3, SPAG17, FAT1, ITGAX, STAR, HNRNPD, MZF1, AURKC, MYH4, SUN5, IER2, CTNND2, H3C7, RBMXL3, CENPC, PLA2G4F, ATP10A, ANK3, NCAPD2, GSX1, CDK19, ESPNL, TLL2, SEPTIN4, AQP9, PHTF2, CDH9, ACTA2, OR4Q3, PKD1L2, SLC26A7, HERC2, RASSF6, FRMPD4, TBX21, MUC4, BMP7, COL7A1, FBXW7, SALL1, METRN, SLFN12L, RUNX2, KIR2DL1, ZNF606, HSD17B10, ACVR2A, BOC, OR5D16, REPS1, PIK3R5, RTL1, STIM1, ELF3, C6orf132, GPR68, ALDH16A1, KRT32, ZNF749, BLTP2, PCDHA6, DNAH14, ERBB3, GLIPR1L2, GALNT9, BCOR, MAP2, RABGGTB, GRM2, ZNF366, PINK1, OR5B21, COL22A1, PRSS23, BIK, NPHP4, SPATA31A1, NOL4, BICRAL, MAP3K5, ZNF223, SEL1L2, SMOC2, ANKRD26, GRIN2D, BRAF, CASKIN2, TMEM132D, CACNG3, WNT11, AFG2B, KIRREL3, DNM1, OR52H1, UNC80, SPMAP2, CPNE7, KLHL34, FCRL3, EPB41L3, KNDC1, PLXNB3, TNNT3, FAM185A, EYS, TENT4A, TBC1D3B, COL1A2, DGKE, CCDC81, TP63, HSPG2, CCDC180, PCDHB7, MOCOS, ZNF585B, HECW1, CLVS2, ACAD9, ANKRD31, GRK6, ACOT12, ATP6AP2, OR5H1, ZNF814, MTR, PCARE, MOK, TCP11L1, NLGN4X

Column: 13073_2015_210_MOESM1_ESM.xlsx-Table_S3-Unnamed_13
Genes (994): TTN, NEXMIF, TRAPPC9, FLNC, MLXIPL, TRPM6, CLCN1, KLHL6, JTB, MAST1, OR8B8, TRIM48, CES5A, PPP1R3A, MADD, CAMKV, POU3F2, FAM47C, PDGFB, PCDHB13, HELQ, MAP3K19, SYT14, PDLIM5, LIG4, FCRL3, C6orf132, CENPE, EPHB2, TGIF1, RNF180, CAMK1G, KIR2DL1, LRFN3, BMP7, TMEM63C, GJA9, PHYH, DCDC1, BACH2, TERT, MAP2, SPPL2C, ADGRF5, ALPI, CYP27B1, DAAM2, FLG, ZNF736, KIAA1217, SYN3, FNIP1, SLC39A4, SULT4A1, CDKN2A, ZMYM4, PREX2, HSPG2, NOP16, AKAP1, FAM228A, HHIP, NOTCH3, COPB2, PTPRN2, CHGB, PRRC2A, TTF1, LIMS2, TEKT4, AFF2, DSCAM, TLN2, PKD1L2, FASTKD3, YY1AP1, N4BP2L2, OR2T6, EGR3, ARHGAP35, DCHS2, GCC1, USP48, NCAM2, NR4A1, DCLK1, PAN2, PITPNM3, CDH18, SPATA16, ZNF91, CNTN5, GRIA3, CROCC, CTNND1, C1QL4, CSMD2, PSG8, UBTD1, ESPN, HSPB8, STARD9, CASKIN2, TMEM255B, IKZF1, NECTIN2, ADAMDEC1, GUCY1A1, GON4L, ZPLD1, PCDHA6, MCM10, TMCO1, C7orf33, PRAMEF8, CD1D, CD300LB, LILRA2, MPPED1, SPTA1, PCDHB7, FNDC1, GPRIN3, ABCA3, RXFP3, GRID1, EDNRB, MRAP2, UNC5D, FBXO46, FAM8A1, HNRNPL, DBX2, OR5D16, PRRT3, CACNG3, FOXQ1, SMPDL3B, DGKE, LONRF3, KRT9, TMEM67, FRG1, KRAS, RPGR, PASK, NRF1, CLSTN2, VCAN, COL6A1, NRXN1, CAPN15, OR5B21, GALNT9, LRGUK, INSRR, LIFR, TSPAN18, FMC1, UBR5, SALL1, CFAP119, SF3B3, WHRN, PDX1, MROH5, DET1, CEP170B, RNF43, TET1, MC2R, SLC1A6, CASS4, CD247, PTCRA, OSBPL6, NLGN4X, MRTO4, SEPTIN4, ADAMTS12, ATG2A, ANK3, HDC, RADIL, PGK2, SLCO1A2, BPIFB6, TMEM198, ATP6AP2, NFASC, TNC, CLEC2B, SYCP2L, SOX10, EYA4, GPR68, BTK, TECTA, MYO18B, RUSC1, GPR26, SLC25A41, POU4F1, LCA5L, TARM1, CCR8, DOK7, PLXNA1, FLRT2, PLPPR4, COL6A3, DNAH10, SALL3, ABTB3, ZNF776, SUMO3, OR4Q3, KLHDC2, TSC2, PHLDB3, IDI2, SMOX, SLC1A1, ELF3, ABCA13, DNAJC21, BRAF, DOCK5, TCERG1L, AOC3, TSHZ3, SPAG17, GRIA2, HMGXB4, TOP2B, RHBG, KMT2E, GLIPR1L2, PLEKHG1, AGTR2, SLC26A8, CREB3L4, MAPK8, ATRNL1, IGFBP7, SEC31B, COL12A1, TBC1D10C, ADAM28, PRDX4, KLF5, MTUS2, CD1A, FAM185A, LINGO1, ZER1, RAB8A, ARHGAP26, AGAP2, ACADL, GXYLT2, SELE, S100A7, TMEM178A, PTPRD, KNDC1, NME9, XCR1, ADD2, CLVS2, DPY19L2, TBX15, EIF3B, USP30, TFB2M, ACAD9, CELSR2, HELLS, SV2A, ZNF280C, RNF150, PLXNB3, LINGO3, ATG16L2, ALDH16A1, ZNF521, PIK3R5, PCDH10, CILP, GLIS1, MOK, ITGAM, ALDH3B1, COL22A1, CTNND2, ABCA6, TENT4B, KCTD7, C12orf56, MAP7D2, ZNF132, GLT6D1, CLDN23, RBBP7, TNRC6B, STRA8, OR10AG1, AKAP8, NOC3L, P4HTM, GGT5, SERPINA6, VPREB1, OTUD7A, CNNM2, KCNQ3, TP63, CSMD3, KIF21B, EIF3I, PLEKHH1, RHBDF1, GRIA1, KLHL34, POLQ, EFEMP1, PLG, CHIT1, PPFIA2, FAM9A, BPTF, CYRIA, LEMD3, KIFC1, ANKHD1, DPYSL2, PCARE, KCND2, HSD17B10, MYH4, PNMA2, OR7D4, MEF2C, OGT, ROR2, MYO15A, ACOT12, CCKBR, WNT9B, ZNF510, MBD5, ZNF618, CLEC14A, KCTD8, NOA1, DNAH3, SLC12A4, ZNF585B, PDYN, FANK1, SLFN12L, SLC3A1, HTR3A, PIK3AP1, SIK2, MYLK, EIF3F, GATA3, SRRM2, F13A1, KRT32, TRMT11, MYH1, ZNF805, GRIN2D, HDLBP, CASK, CLCN5, CRYM, RP1L1, ANKRD31, MDN1, CD163L1, STAP2, ZZZ3, RUNX2, CDH9, BBS7, RBKS, GLG1, SYTL4, ODAD1, KIAA1755, TRAPPC8, NES, CYP4F11, DYNC1LI1, TIAM1, RIMS1, GSX1, CHST11, PDZRN4, TMPRSS9, TGM6, MFRP, ANKRD26, CCDC180, FHOD3, FOXP1, VPS50, ADGRD1, PARP16, PRMT2IP, SHE, REPS1, ZNF814, MOCOS, PRDM5, HDGFL1, ARL16, FMNL3, OR5H6, HCN1, POFUT3, RHD, SHLD1, ATP8B4, SLC22A12, TKTL2, ZNF675, OR1J1, COL7A1, CDO1, PKD2, MAGI2, SELENOO, SIN3A, CERS5, FILIP1, ERBB3, ITGAX, PLA2G4F, PCDHB8, CDH2, CUBN, GRIK2, ROBO4, OR52N2, SLC10A2, TGFBR2, FZD10, NELL1, FZD4, CDC23, ENOX2, NR0B1, FABP9, CCDC81, RYR2, SPIN4, STAR, SPOCK1, ZSCAN25, ACTA2, PTX4, RBMXL3, SLC6A5, STIM1, SLC4A1, CIMIP2A, DLC1, MMP17, SYT3, PTPRS, FAT3, PHTF2, OR5H1, POTEF, TLL2, UNC80, WDR91, NAA35, KLHL40, NOM1, FGGY, POLRMT, DNAJC5B, C4BPA, ARAP1, KCNE5, PPIL2, NXPE2, ZNF385D, TRAFD1, SOS2, FATE1, NEU1, GET3, ZNF596, ASTN1, EDRF1, WDR54, SMCP, WIPF2, TENM3, FLNA, MORN5, SLIT3, XKR4, ZNF366, NKX2-6, GPLD1, ANKRD13B, LOXHD1, CCNB1IP1, MZF1, POR, CP, KCNG2, SHKBP1, CDH4, ADGRL3, SLITRK2, DGLUCY, GAB3, BIK, SLC1A3, PAQR9, SHPRH, PNMA3, MAFA, FLYWCH1, ZAR1L, ESPNL, ACSF2, THAP12, SCNN1G, JPH3, RALYL, BCOR, ST8SIA2, SLC30A6, CLRN3, DNAH7, ZNF749, AURKC, ATP4A, OBSCN, MAP3K13, TASL, NAV1, DENND4B, SCG2, NPY4R, RPAIN, CTNNA1, DNAH17, ATRN, TMX3, IER2, BRAP, ITGA9, SEC16A, SH2B1, DPH7, MYH2, ETNPPL, NFKBIE, TENT4A, GTF2IRD1, SHF, MYH8, HCFC1, SH2D7, RNPC3, HTR1E, TBC1D9B, RAB4B, YARS1, KLLN, CNGA2, RAB40A, OR5W2, TOGARAM2, DNAJC13, LCE1A, TAF1A, RMDN3, MYEOV, CRYBB1, PIEZO2, DMBX1, SACS, PREX1, RIF1, PRDM9, MAP3K21, COL1A2, CDH10, FAM20A, GPR17, FBXW7, STRADB, ANKRD2, SPG11, NACAD, INTS6L, EVI2B, MAP2K5, MICAL3, CLRN2, RASSF6, SLC26A7, BHMT, GTF3C5, MUC21, SPACA4, ZNF717, YME1L1, NOL4, PNCK, PHLDB1, SEH1L, AICDA, PRKACA, TRIP13, NUTM2F, MST1R, ERBB4, ATP2B3, DHX35, TMEM168, KCNT2, THEMIS, HEPH, ZNF223, ANKRD34B, PCDHB6, TEX15, SPACA5, ADAMTS14, ZNF716, CENPC, C1orf159, FCN2, PARM1, HYDIN, ZNF90, FLNB, TNN, PLA2G3, BOC, RELA, FBXL14, ESRRG, IGSF1, PLXNA3, ZNF606, OR52H1, TMEM163, DAPK3, HUWE1, DNAJC6, NCOR2, CDKL5, GPRASP1, GOLGA1, PCDHA3, HTR7, ZNF605, ZNF133, NLRP3, KLHL1, ZIM2, CADPS, CAMTA1, USH1C, MORC2, PARD6B, BIRC6, CBR3, CUL1, SH3TC1, ULK3, PCDH12, PANK4, IFT172, CSHL1, ANKRD30B, MTTP, FOXI2, SPEN, TNRC18, ZNF843, AQP9, SNED1, SMOC2, ASPM, HR, ZNF205, DOP1A, OR9K2, PCDHGA12, ANKS1A, PDHA2, SLC25A25, B4GALNT3, POU5F1, FLG2, NCAPD2, ASXL1, EXOC3L1, EHD3, TOX4, PHLDB2, OR2G3, MMP8, ACKR3, RALGPS1, KIF1A, CXADR, LTBP3, ANKRD27, RPA4, FAT4, PRIMPOL, GCN1, SVEP1, SPMAP2, KCNJ15, DDX41, MITF, LARGE1, TTC14, BEND2, LRRK2, SUN5, KDM1A, TNNI2, PUS7, XKRX, TMEM132D, ADRB1, KBTBD8, SNTA1, INF2, CDK19, SLC9A5, NEFM, OR4C3, ADORA2A, ITFG1, TGIF2LX, GRM2, ADCY1, RTL1, DST, OR52N4, CNTN6, SPHKAP, PRKDC, PLEC, C6orf163, GLIS2, GPATCH2, DOK3, GSPT2, F2R, SOX15, PDCD2L, FREM2, HDX, NPHS1, CDH6, SGCD, LYZL1, PRSS48, TP53, FANCM, MUC4, HTR5A, COL26A1, STX8, HIF3A, AXDND1, U2AF1, SLC2A3, CPO, MDH1B, RRP12, ZNF554, CFAP46, PCDHB4, LPIN3, SSH2, MTR, SYK, IRX4, RYR1, LRP3, ICE1, DIAPH2, CACNA1S, RABGGTB, PCDHB2, ATP8B2, CDKL4, CPLANE1, ITGB4, ZNF423, SLC2A14, GC, ANO5, ETV7, SPTB, GRM7, PINK1, MATK, FAM81A, WRAP73, SCN10A, EYS, ATP10A, ZNF816, DNAH9, TCP11L1, DAGLA, LRRC49, TMPRSS7, ARID1A, RRAS2, OR2A25, CFHR1, FRMPD4, KIRREL3, MUC16, BBX, SLC35A5, CHD3, GABRG1, GRIK3, AKAP11, SPART, RPS6KA5, NCAPG, TSC22D1, NEB, AGAP4, KRTAP13-2, ANGPTL3, SIPA1L2, ZNF497, ARMC5, PCDH18, MYO7B, SHROOM2, PLXDC1, CLEC4D, AFG2B, PCDHA4, SPACA5B, GLI3, SLC22A2, THEMIS2, RARRES2, MAGEA10, PCDHB5, AK9, RNF207, DNAH14, TAF1, HMCN1, LZTFL1, LPA, INTS5, MYRF, PRSS23, LATS2, TSHZ2, ATXN3, BICRAL, MICU3, PTPRC, NEUROD2, DEPTOR, ARHGEF18, IRX6, ZNF197, NOL7, ZKSCAN1, TUT4, SLC38A1, CFC1, KREMEN2, RREB1, NCAM1, CGNL1, LCTL, HNRNPD, SEL1L2, CFAP43, COG4, ECH1, GRK6, FKBP6, DPPA5, CPNE7, CFAP77, CCDC63, ANK2, IRS4, SRRM3, ITIH5, MAP3K5, OR6C74, DNM1, DOCK7, HERC2, OR6Y1, WNT11, DMBT1, PLCE1, MYNN, METRN, SPATA31A1, CD8A, PLEKHG2, ARID2, ZNF541, GRIP1, ERICH5, NPHP4, DZIP1, ANK1, RYR3, SORL1, SP100, BLTP2, OR1N1, PCDHGA3, RO60, C19orf25, FBXW5, VPS13D, GRID2, ZCCHC12, ACVR2A, CMYA5, GPRIN2, OR5F1, FCHO1, POGLUT2, MYH14, TMEM154, TNNT3, AJAP1, EPB41L3, RIPK2, TNXB, ZNF43, PCNX1, CIC, RPP30, ADA, DYSF, SDK1, LEKR1, TBX21, UNC13C, TOMM6, SYNE1, MAP3K12, CACFD1, ATM, GNAS, TMEM74, NEU2, IRGC, KMT2A, DCHS1, UBN2, HECW1, ATP2A1, HPF1, WNK1, FAT1, DZIP1L, PID1, SLC9A2, MC4R, ADAM22, ZDHHC19, AHR, ALPP

Column: 13073_2015_210_MOESM1_ESM.xlsx-Table_S6-Unnamed_1; 13073_2015_210_MOESM1_ESM.xlsx-Table_S6-Unnamed_2
Genes (6): BRAF, ELF3, TP53, NRAS, KRAS, GNAS
